Paper: PMC9978323 (part 2 of 4)
Source: Rummagene, which extracts columns of genes from supplementary tables. Genes are given as human symbols even where the study used another organism, and not in the table's order.

Column: mmc2.xlsx-Supp_Table_1-Unnamed_30
Caption: Supplementary material Additional tables comprising significant genes from the different analyses
Genes (105): ABCB1, ADAM22, AKAP9, ANKIB1, ANKRD17, ARPC1A, ARPC1B, ASB4, ASNS, ATP5MF, ATP5MF-PTCD1, BAIAP2L1, BET1, BHLHA15, BHLHE41, BRI3, BUD31, CALCR, CAP1, CASD1, CDK14, CDK6, CITED4, CLDN12, CLPTM1L, COL1A2, COL9A2, CPSF4, CYP51A1, DBF4, DLX5, DLX6, DNAI7, DYNC1I1, EGFR, ERVW-1, ETFRF1, EXO5, FAM133B, FZD1, GATAD1, GNG11, GNGT1, GTPBP10, HEPACAM2, KCNQ4, KPNA7, KRAS, KRIT1, LANCL2, LMNTD1, LMTK2, LRRD1, MFSD2A, MTERF1, MYCL, NFYC, NPTX2, OCM2, PDAP1, PDK4, PEG10, PEX1, PON1, PON2, PON3, PPP1R9A, PPT1, PTCD1, RASSF8, RBM48, RIMS3, RLF, RUNDC3B, SAMD9, SAMD9L, SDHAF3, SEC61G, SEM1, SGCE, SLC25A13, SLC25A40, SMAP2, SMURF1, SRI, SSPN, STEAP4, TAC1, TECPR1, TERT, TFPI2, TMCO2, TMEM130, TRIT1, TRRAP, VOPP1, VPS50, ZBED8L, ZFP69, ZFP69B, ZKSCAN5, ZMPSTE24, ZNF394, ZNF684, ZNF789

Column: mmc2.xlsx-Supp_Table_1-Unnamed_36
Caption: Supplementary material Additional tables comprising significant genes from the different analyses
Genes (195): ADAMTS3, AFM, AFP, AGPS, ALB, AMBN, AMTN, ANKRD17, AREG, ARHGEF39, ARID3C, ATF2, ATOSB, ATP5MC3, BCL2L1, BTC, CA9, CABS1, CCDC107, CCL19, CCL21, CCL27, CD72, CDCA7, CDK12, CDKL2, CHN1, CHRNA1, CIMIP2B, CIRSR, CNTFR, COX18, COX4I2, CREB3, CSN1S1, CSN2, CSN3, CTAGE1, CXCL1, CXCL2, CXCL3, CXCL5, CXCL6, CXCL8, DCAF12, DCK, DCTN3, DEFB116, DEFB118, DEFB119, DEFB121, DEFB123, DEFB124, DLGAP1, DLX1, DLX2, DNAI1, DNAJB5, EMILIN2, ENAM, ENHO, EPGN, ERBB2, EREG, EVX2, EYS, FAM219A, FAM221B, FANCG, FDCSP, G3BP2, GALT, GBA2, GC, GPR155, GRB7, GRSF1, HINT2, HM13, HNRNPA3, HOXD1, HOXD10, HOXD11, HOXD12, HOXD13, HOXD3, HOXD4, HOXD8, HOXD9, HRCT1, HTN1, HTN3, ID1, IKZF3, IL11RA, ITGA6, JCHAIN, KIF24, LNPK, LOC730098, LPIN2, MAP3K20, METAP1D, MIEN1, MOB1B, MSMP, MTHFD2L, MTX2, MUC7, MYL12A, MYL12B, MYOM1, MYORG, NAAA, NEUROD2, NFE2L2, NPFFR2, NPR2, NUDT2, ODAM, ODAPH, OLA1, OPRPN, OR13J1, OR2S2, PARM1, PDK1, PF4, PF4V1, PGAP3, PHF24, PHF3, PIGO, PNMT, PPBP, PPEF2, PPP1R1B, PRR27, PRSS3, PTP4A1, RAPGEF4, RASSF6, RCHY1, REM1, RGP1, RPP25L, RUFY3, RUSC2, SCRN3, SIGMAR1, SIT1, SLC4A4, SMR3A, SMR3B, SP3, SP9, SPAAR, SPAG8, SPATA31F1, SPATA31F3, SPATA31G1, SPMIP6, STARD3, STATH, STOML2, SULT1B1, SULT1E1, TCAP, TESK1, TGIF1, THAP6, TLN1, TMEM8B, TMPRSS11E, TPM2, UBAP1, UBAP2, UBE2R2, UGT2A1, UGT2A2, UGT2A3, UGT2B10, UGT2B11, UGT2B15, UGT2B17, UGT2B28, UGT2B4, UGT2B7, UNC13B, USO1, UTP3, VCP, WIPF1, YTHDC1, ZPBP2

Column: mmc2.xlsx-Supp_Table_1-Unnamed_37
Caption: Supplementary material Additional tables comprising significant genes from the different analyses
Genes (1912): AAMDC, AASDHPPT, AASS, ABCA13, ABCB1, ABCB4, ABCB5, ABCB8, ABCF2, ABCG4, ABHD11, ABHD17B, ABHD4, ACAT1, ACE2, ACER2, ACER3, ACHE, ACIN1, ACO1, ACOT9, ACRV1, ACTB, ACTL6B, ACTR3B, ACTR3C, ADAM22, ADAMTSL1, ADAP1, ADARB2, ADCK2, ADCY1, ADCY4, ADCYAP1R1, ADGRD1, ADGRG2, ADK, ADTRP, AEBP1, AGAP3, AGBL3, AGFG2, AGK, AGMO, AGR2, AGR3, AHCYL2, AHR, AIMP2, AJUBA, AK3, AKAP17A, AKAP9, AKR1B1, AKR1B10, AKR1B15, AKR1C1, AKR1C2, AKR1C3, AKR1D1, AKR1E2, ALDH1A1, ALG8, ALG9, ALKBH4, ALKBH8, AMELX, AMOTL1, AMPH, AMZ1, ANAPC15, ANG, ANGPTL5, ANHX, ANKIB1, ANKK1, ANKLE2, ANKMY2, ANKRD18B, ANKRD42, ANKRD49, ANKRD61, ANKRD7, ANLN, ANOS1, ANXA1, AOAH, AOC1, AP1G2, AP1S1, AP1S2, AP4M1, AP5Z1, APBA1, APEX1, APOA1, APOA4, APOA5, APOC3, APOO, APTX, AQP1, AQP11, AQP3, AQP7, ARAP1, ARCN1, ARF5, ARHGAP20, ARHGAP42, ARHGAP6, ARHGEF12, ARHGEF17, ARHGEF35, ARHGEF39, ARHGEF40, ARHGEF5, ARID3C, ARL4A, ARMC10, ARPC1A, ARPC1B, ARRB1, ARSD, ARSF, ARSH, ARSL, ARX, ASB10, ASB11, ASB15, ASB4, ASB9, ASIC3, ASL, ASMT, ASMTL, ASNS, ASZ1, ATG16L2, ATG9B, ATM, ATOSB, ATP5MF, ATP5MF-PTCD1, ATP5MG, ATP6V0A4, ATP6V0E2, ATP6V1F, ATXN1, ATXN3L, ATXN7L1, AUTS2, AVL9, AZGP1, B3GNT6, B4GALT1, BACE1, BAG1, BAIAP2L1, BAZ1B, BBS9, BCAP29, BCL2L2, BCL2L2-PABPN1, BCL7B, BCL9L, BCLAF3, BCO2, BEND2, BET1, BHLHA15, BIRC2, BIRC3, BKGD, BLID, BLOC1S5, BLVRA, BMP6, BMPER, BMX, BNC2, BPGM, BPHL, BRAF, BRAT1, BRD10, BRI3, BSX, BTG4, BUD13, BUD23, BUD31, BZW2, C11orf52, C11orf65, C11orf71, C11orf87, C11orf97, C14orf119, C14orf93, C1GALT1, C1QTNF5, C2CD2L, C2CD3, C6orf52, C7orf25, C7orf33, C7orf57, C9orf40, C9orf57, C9orf72, C9orf85, CA5B, CA9, CAAP1, CACNA2D1, CADM1, CADPS2, CAGE1, CALCR, CALD1, CALN1, CALU, CAMK2B, CAPN5, CAPZA2, CARD11, CARD16, CARD18, CARMIL3, CARNMT1, CASD1, CASP1, CASP12, CASP2, CASP4, CASP5, CASTOR2, CAV1, CAV2, CBL, CBLL1, CBLL2, CBLN3, CBX3, CCDC107, CCDC126, CCDC136, CCDC146, CCDC15, CCDC171, CCDC71L, CCDC81, CCDC82, CCDC83, CCDC89, CCDC90B, CCIN, CCL19, CCL21, CCL24, CCL26, CCL27, CCM2, CCNB1IP1, CCT6A, CCZ1, CCZ1B, CD274, CD36, CD3D, CD3E, CD3G, CD72, CD83, CD99, CDC14C, CDC37L1, CDCA7L, CDH24, CDHR3, CDK13, CDK14, CDK5, CDK6, CDKL5, CDKN2A, CDKN2B, CDON, CDYL, CEBPE, CEMIP2, CENATAC, CEP126, CEP164, CEP295, CEP41, CEP57, CEP78, CER1, CFAP300, CFAP68, CFAP69, CFAP95, CFTR, CHCHD2, CHCHD3, CHD8, CHEK1, CHFR, CHLSN, CHMP4A, CHMP5, CHN2, CHORDC1, CHPF2, CHRDL2, CHRM2, CHST12, CIDEB, CIMIP2B, CLCN1, CLCN4, CLDN12, CLDN15, CLDN25, CLDN3, CLDN34, CLDN4, CLEC2L, CLEC5A, CLIP2, CLMP, CLNS1A, CLPB, CLTA, CLTRN, CMA1, CMTM5, CNKSR2, CNOT4, CNPY1, CNPY4, CNTFR, CNTLN, CNTN5, CNTNAP2, COA1, COA4, COBL, COG5, COL1A2, COL26A1, COL28A1, COPG2, COPS6, COX19, COXFA4, CPA1, CPA2, CPA4, CPA5, CPED1, CPNE6, CPSF4, CPVL, CRCP, CREB3, CREB3L2, CREB5, CREBZF, CRHR2, CRLF2, CROT, CRPPA, CRTAM, CRYAB, CRYGN, CSF2RA, CTAGE15, CTAGE4, CTAGE6, CTAGE8, CTPS2, CTSC, CTSG, CTTNBP2, CUL1, CUL5, CUX1, CWC15, CWF19L2, CXCR5, CXorf58, CYCS, CYP2W1, CYP3A4, CYP3A43, CYP3A5, CYP3A7, CYP3A7-CYP3A51P, CYP51A1, CYREN, CYTH3, DAD1, DAGLB, DBF4, DBNL, DCAF10, DCAF11, DCAF12, DCAF8L1, DCAF8L2, DCPS, DCTN3, DCUN1D5, DDC, DDI1, DDIAS, DDX10, DDX25, DDX51, DDX53, DDX56, DDX6, DEFB108B, DENND11, DENND2A, DENND4C, DEUP1, DGAT2, DGKB, DGKI, DHCR7, DHRS1, DHRS2, DHRS4, DHRS4L2, DHRSX, DIP2C, DIXDC1, DLAT, DLD, DLG2, DLX5, DLX6, DMAC1, DMD, DMRT1, DMRT2, DMRT3, DMRTA1, DMTF1, DNAAF5, DNAH11, DNAI1, DNAJA1, DNAJB13, DNAJB5, DNAJB6, DNAJB9, DNAJC2, DNAJC30, DOCK4, DOCK8, DPAGT1, DPP6, DPY19L1, DRC11L, DRC12, DRD2, DSCAML1, DSP, DTNBP1, DTX2, DUS4L, DUSP21, DUSP22, DYNC1I1, DYNC2H1, DYNC2I1, ECI2, EDDM3A, EDDM3B, EDN1, EED, EEF1E1, EEPD1, EFCAB10, EFS, EGFL6, EGFR, EI24, EIF1AX, EIF2AK1, EIF2S3, EIF3B, EIF4H, ELAC1, ELAPOR2, ELAVL2, ELFN1, ELMO1, ELMOD1, ELN, ELOVL2, EMC9, EMSY, EN2, ENDOD1, ENHO, ENTREP1, EP400, EPDR1, EPHA1, EPHB4, EPHB6, EPO, EQTN, ERMP1, ERV3-1, ERVFRD-1, ERVW-1, ESAM, ESYT2, ETV1, EVX1, EXOC2, EXOC4, EXOSC3, EXPH5, EZH2, F13A1, FAM131B, FAM133B, FAM168A, FAM180A, FAM181B, FAM185A, FAM20C, FAM217A, FAM219A, FAM220A, FAM221A, FAM221B, FAM3C, FAM47A, FAM50B, FAM76B, FAM9A, FAM9B, FAM9C, FANCB, FANCG, FARS2, FASTK, FASTKD4, FAT3, FBRSL1, FBXL13, FBXL18, FBXO10, FBXO24, FCHSD2, FDX1, FDXACB1, FERD3L, FEZ1, FEZF1, FGL2, FIGNL1, FIS1, FITM1, FKBP14, FKBP6, FKBP9, FLNC, FMC1, FMC1-LUC7L2, FOCAD, FOLR1, FOLR2, FOLR3, FOXB2, FOXC1, FOXD4, FOXF2, FOXK1, FOXP2, FOXQ1, FOXR1, FOXRED1, FREM1, FRMPD1, FRMPD4, FSCN1, FSCN3, FUT4, FXN, FXYD2, FXYD6, FXYD6-FXYD2, FYRD1, FZD1, FZD10, FZD4, FZD9, GAB2, GAL3ST4, GALNT11, GALNT17, GALNT9, GALNTL5, GALT, GARIN1A, GARIN1B, GATAD1, GBA2, GBX1, GCC1, GCK, GCM2, GCNT1, GCNT2, GDA, GDPD4, GDPD5, GEMIN8, GET4, GFOD1, GGCT, GHRHR, GIGYF1, GIMAP1, GIMAP1-GIMAP5, GIMAP2, GIMAP4, GIMAP5, GIMAP6, GIMAP7, GIMAP8, GJC3, GLCCI1, GLDC, GLI3, GLIPR2, GLIS3, GLRA2, GLT1D1, GMDS, GMPR, GMPR2, GNA12, GNA14, GNAI1, GNAQ, GNAT3, GNB2, GNE, GNG11, GNGT1, GOLGA3, GPC2, GPER1, GPM6B, GPNMB, GPR141, GPR143, GPR146, GPR22, GPR37, GPR83, GPR85, GRAMD1B, GRB10, GRHPR, GRIA4, GRID2IP, GRIFIN, GRIK4, GRM3, GRM5, GRM8, GRPR, GSAP, GSDME, GSTK1, GTF2I, GTF2IRD1, GTF2IRD2, GTF2IRD2B, GTPBP10, GTPBP4, GTPBP6, GUCY1A2, GUSB, GYG2, GZMB, GZMH, H2AX, H2AZ2, HACD4, HAUS4, HAUS6, HBP1, HCCS, HDAC9, HECW1, HEPACAM, HEPACAM2, HEPHL1, HEPN1, HERPUD2, HGF, HIBADH, HIKESHI, HILPDA, HINFP, HINT2, HIP1, HIPK2, HIVEP1, HMBS, HNRNPA2B1, HNRNPC, HOATZ, HOMEZ, HOXA1, HOXA10, HOXA11, HOXA13, HOXA2, HOXA3, HOXA4, HOXA5, HOXA6, HOXA7, HOXA9, HRCT1, HSPA8, HSPB1, HSPB2, HTR3A, HTR3B, HTR5A, HUS1, HUS1B, HYAL4, HYCC1, HYLS1, HYOU1, ICA1, IDI1, IDI2, IFNA1, IFNA10, IFNA13, IFNA14, IFNA16, IFNA17, IFNA2, IFNA21, IFNA4, IFNA5, IFNA6, IFNA7, IFNA8, IFNB1, IFNE, IFNK, IFNW1, IFRD1, IFT22, IFT46, IFT56, IFT74, IGF2BP3, IGFBP1, IGFBP3, IKZF1, IL10RA, IL11RA, IL18, IL18BP, IL25, IL33, IL3RA, IL6, IMPDH1, ING3, INHBA, INMT, INPPL1, INSIG1, INSL4, INSL6, INTS1, INTS15, INTS4, IPO4, IQCE, IQUB, IRF4, IRF5, IRF9, ITGB8, ITPRID1, IZUMO1R, IZUMO3, JAK2, JAML, JARID2, JAZF1, JHY, JPH4, JRKL, KANK1, KBTBD2, KBTBD3, KCND2, KCNE3, KCNH2, KCNV2, KCP, KCTD14, KCTD21, KCTD7, KDELR2, KDM4C, KDM4D, KDM4E, KDM6A, KDM7A, KEL, KHNYN, KIAA1549, KIF24, KIRREL3, KLF14, KLF6, KLF9, KLHDC10, KLHL15, KLHL33, KLHL34, KLHL35, KLHL7, KLHL9, KLRG2, KMT2A, KMT2C, KMT2E, KPNA7, KRABD3, KRIT1, KRTAP5-10, KRTAP5-11, KRTAP5-7, KRTAP5-8, KRTAP5-9, LAMB1, LAMB4, LAMTOR1, LAMTOR4, LANCL2, LARP4B, LAT2, LAYN, LDB3, LEP, LFNG, LHFPL3, LIMK1, LINGO2, LIPT2, LMBR1, LMOD2, LMTK2, LOC102725191, LOC728743, LOC730098, LRCH4, LRCOL1, LRGUK, LRP10, LRRC17, LRRC19, LRRC32, LRRC4, LRRC61, LRRC72, LRRD1, LRTOMT, LRWD1, LSM5, LSM8, LSMEM1, LTB4R, LTB4R2, LUC7L2, LURAP1L, LY86, LYRM4, MACC1, MAD1L1, MAF, MAFK, MAGEB10, MAGEB17, MAGEB18, MAGEB5, MAGEB6, MAGI2, MAK, MALSU1, MAMDC2, MAML2, MAP3K15, MAP6, MAP7D2, MATCAP2, MBLAC1, MBTPS2, MCAM, MCM7, MCUR1, MDFIC, MDH2, MDP1, ME2, ME3, MED17, MELK, MEOX2, MEPCE, MEST, MET, METTL17, METTL27, METTL2B, METTL3, MEX3C, MGAM, MGAM2, MICALL2, MID1, MINDY4, MIOS, MKLN1, MKRN1, MLANA, MLLT3, MLXIPL, MMD2, MMP1, MMP10, MMP12, MMP13, MMP14, MMP17, MMP20, MMP27, MMP3, MMP7, MMP8, MNX1, MOB3B, MOGAT2, MOGAT3, MOSPD2, MOSPD3, MPDZ, MPLKIP, MPZL2, MPZL3, MRE11, MRM2, MRO, MRPL32, MRPL48, MRPL52, MRPS17, MRPS24, MRPS33, MSANTD2, MSANTD4, MSL3, MSMP, MTAP, MTERF1, MTMR2, MTNR1B, MTURN, MUC12, MUC17, MUC3A, MXRA5, MYH6, MYH7, MYL10, MYL7, MYLIP, MYLK4, MYO1G, MYO7A, MYORG, NAALAD2, NACAD, NADSYN1, NAMPT, NAPEPLD, NARS2, NAT16, NCAM1, NCAPG2, NCF1, NDRG2, NDUFA5, NDUFB2, NDUFB6, NDUFC2, NDUFC2-KCTD14, NECTIN1, NEDD8, NEDD8-MDP1, NEDD9, NEU3, NEUROD6, NFATC4, NFE2L3, NFIB, NFX1, NGDN, NHERF4, NHS, NIPSNAP2, NKAPD1, NLGN4X, NLRX1, NME8, NMRK1, NNMT, NOBOX, NOC4L, NOD1, NOL6, NOL7, NOM1, NOP9, NOS3, NOVA1, NOX4, NPAT, NPC1L1, NPR2, NPSR1, NPTX2, NPVF, NPY, NQO2, NRCAM, NRF1, NRGN, NRL, NRN1, NSUN5, NT5C3A, NUB1, NUDCD3, NUDT1, NUDT2, NUMA1, NUP205, NUP42, NUPR2, NXPE1, NXPE2, NXPE4, NXPH1, NYAP1, NYNRIN, OAF, OCM, OCM2, OFD1, OGDH, OMP, OPN1SW, OR10G2, OR10G3, OR10G4, OR10G7, OR10G8, OR10G9, OR10S1, OR11G2, OR11H12, OR11H2, OR11H4, OR11H6, OR13J1, OR2A1, OR2A12, OR2A14, OR2A2, OR2A25, OR2A5, OR2A7, OR2AE1, OR2AT4, OR2F1, OR2F2, OR2S2, OR4D5, OR4E1, OR4E2, OR4K1, OR4K13, OR4K14, OR4K15, OR4K17, OR4K2, OR4K5, OR4L1, OR4M1, OR4N2, OR4N5, OR4Q3, OR5AU1, OR6B1, OR6M1, OR6S1, OR6T1, OR6V1, OR6X1, OR8A1, OR8B12, OR8B2, OR8B3, OR8B4, OR8B8, OR8D1, OR8D2, OR8D4, OR8G1, OR8G5, OR9A2, OR9A4, ORAI2, ORC5, OSBPL3, OSGEP, OSTF1, OXA1L, P2RX2, P2RY2, P2RY6, P2RY8, P4HA3, PAAF1, PABIR1, PABPN1, PAFAH1B2, PAK1, PAK1IP1, PANX1, PANX3, PAPOLB, PARP12, PARP2, PATE1, PATE2, PATE3, PATE4, PAX4, PAX5, PAXIP1, PCF11, PCK2, PCLO, PCOLCE, PCSK5, PCSK7, PCYT1B, PDAP1, PDCD1LG2, PDE1C, PDE2A, PDGFA, PDGFD, PDHA1, PDIA4, PDK3, PDK4, PEG10, PEX1, PFKP, PGAM2, PGAM5, PGM2L1, PGR, PHACTR1, PHEX, PHF14, PHF24, PHKA2, PHKG1, PHLDB1, PHOX2A, PHTF2, PICALM, PIGA, PIGO, PIH1D2, PIK3CG, PILRA, PILRB, PIP, PIP4P1, PIP5K1B, PIR, PITRM1, PIWIL1, PIWIL4, PKD1L1, PKNOX2, PLAA, PLCXD1, PLEKHA8, PLEKHB1, PLET1, PLGRKT, PLIN2, PLOD3, PLPP6, PLXNA4, PMPCB, PMS2, PNP, PNPLA4, PNPLA8, PODXL, POGLUT3, POLA1, POLD2, POLD3, POLE, POLM, POLR1E, POLR1F, POLR2J, POLR2J2, POLR2J3, POM121, POM121C, POM121L12, POMZP3, PON1, PON2, PON3, POP7, POR, POT1, POTEG, POTEM, POU2AF1, POU2AF2, POU2AF3, POU2F3, POU6F2, PPEF1, PPIA, PPME1, PPP1R17, PPP1R35, PPP1R3A, PPP1R3E, PPP1R3G, PPP1R9A, PPP2R1B, PPP2R3B, PPP4R3C, PRCP, PRDX4, PRKACG, PRKAG2, PRKAR1B, PRKAR2B, PRKRIP1, PRKX, PRMT5, PRP4K, PRPS1L1, PRPS2, PRR15, PRRT4, PRSS1, PRSS2, PRSS23, PRSS3, PRSS37, PRSS58, PRUNE2, PSAT1, PSIP1, PSMA2, PSMB11, PSMB5, PSMC2, PSME1, PSME2, PSMG3, PSMG4, PSPH, PTAR1, PTCD1, PTCHD1, PTN, PTPN12, PTPRD, PTPRN2, PTPRZ1, PTS, PUDP, PUM3, PURB, PUS1, PUS3, PUS7, PVRIG, PXDC1, PXMP2, RAB19, RAB2B, RAB30, RAB38, RAB39A, RAB6A, RAB9A, RABGEF1, RABGGTA, RAC1, RADIL, RAI2, RALA, RAMP3, RAN, RANBP6, RANBP9, RAPGEF5, RARRES2, RASA4, RASA4B, RBAK, RBAK-RBAKDN, RBBP7, RBM23, RBM28, RBM33, RBM48, RBM7, RCC1L, RCL1, RDX, REC8, RECK, RELN, RELT, REM2, REPIN1, REPS2, REXO2, RFC2, RFK, RFX3, RGP1, RHBDD2, RHEB, RIC1, RIGI, RIMBP2, RINT1, RIOK1, RIPK1, RIPK3, RLN1, RLN2, RNASE1, RNASE10, RNASE11, RNASE12, RNASE13, RNASE2, RNASE3, RNASE4, RNASE6, RNASE7, RNASE8, RNASE9, RNF121, RNF133, RNF148, RNF169, RNF182, RNF212B, RNF214, RNF216, RNF26, RNF31, RNF32, RNF38, ROBO3, ROBO4, RORB, RP9, RPA3, RPA4, RPGRIP1, RPP25L, RPP40, RPS25, RPS3, RPS6, RPS6KA3, RPUSD4, RRAGA, RREB1, RS1, RSBN1L, RSF1, RSPH10B, RUNDC3B, RUSC2, S100G, SALL2, SAMD9, SAMD9L, SAMTOR, SAP25, SAT1, SAXO1, SBDS, SC5D, SCIN, SCML1, SCML2, SCN2B, SCN3B, SCN4B, SCRN1, SDHAF3, SDHD, SDK1, SDR39U1, SEC61G, SEM1, SEMA3A, SEMA3C, SEMA3D, SEMA3E, SERPINB1, SERPINB6, SERPINB9, SERPINE1, SERPINH1, SESN3, SFRP4, SFSWAP, SGCE, SH2B2, SH3GL2, SH3KBP1, SHH, SHOX, SHROOM2, SIAE, SIDT2, SIGMAR1, SIK2, SIK3, SIRAL1, SIRT5, SIT1, SKAP2, SLC12A9, SLC13A1, SLC13A4, SLC15A4, SLC1A1, SLC22A17, SLC22A23, SLC24A2, SLC25A13, SLC25A40, SLC25A51, SLC25A6, SLC26A3, SLC26A4, SLC26A5, SLC29A4, SLC35B3, SLC35B4, SLC35F2, SLC36A4, SLC37A2, SLC37A3, SLC37A4, SLC39A2, SLC4A2, SLC7A7, SLC7A8, SLCO2B1, SLN, SMAD4, SMARCA2, SMARCD3, SMC5, SMCO4, SMIM13, SMIM30, SMIM35, SMKR1, SMO, SMPX, SMS, SMU1, SMURF1, SNAPC3, SND1, SNRNP48, SNX10, SNX13, SNX8, SOFU1, SORL1, SOSTDC1, SP4, SP8, SPA17, SPAAR, SPACDR, SPAG8, SPAM1, SPATA31F1, SPATA31F3, SPATA31G1, SPATA6L, SPCS2, SPDYE1, SPDYE2, SPDYE3, SPDYE5, SPDYE6, SPDYE8, SPINK4, SPMIP4, SPMIP6, SPMIP7, SRI, SRPK2, SRPRA, SRRM3, SRRT, SRSF8, SSBP1, SSC4D, SSMEM1, SSR1, ST3GAL4, ST7, STAG3, STARD10, STARD3NL, STEAP1, STEAP1B, STEAP2, STEAP4, STK17A, STK31, STMND1, STMP1, STOML2, STRA8, STRIP2, STS, STT3A, STX1A, STX2, STXBP6, STYXL1, SUGCT, SUMF2, SUN1, SUN3, SUPT16H, SUPT20HL1, SUPT20HL2, SVOPL, SYAP1, SYCP2L, SYPL1, SYTL2, TAC1, TAF1D, TAF1L, TAF6, TAGLN, TARP, TAS2R16, TAS2R3, TAS2R38, TAS2R39, TAS2R4, TAS2R40, TAS2R41, TAS2R5, TAS2R60, TAX1BP1, TBC1D7, TBC1D7-LOC100130357, TBCEL, TBL1X, TBL2, TBX20, TBXAS1, TCAF1, TCAF2, TCEANC, TECPR1, TECTA, TEK, TENM4, TEP1, TES, TESK1, TEX12, TEX47, TFAP2A, TFEC, TFPI2, TFR2, TGM1, THAP12, THAP5, THRSP, THSD7A, THTPA, THY1, TIMM8B, TINF2, TIRAP, TJP2, TLCD5, TLE4, TLN1, TLR7, TLR8, TM9SF1, TMC1, TMED4, TMEM106B, TMEM120A, TMEM123, TMEM126A, TMEM126B, TMEM130, TMEM132C, TMEM132D, TMEM135, TMEM139, TMEM140, TMEM14B, TMEM14C, TMEM168, TMEM170B, TMEM176A, TMEM176B, TMEM178B, TMEM184A, TMEM196, TMEM209, TMEM213, TMEM215, TMEM218, TMEM225, TMEM225B, TMEM229A, TMEM243, TMEM248, TMEM25, TMEM253, TMEM270, TMEM60, TMEM8B, TMPRSS13, TMPRSS4, TMPRSS5, TMSB4X, TMUB1, TNPO3, TNRC18, TNS3, TOMM5, TOMM7, TOPORS, TOX4, TPBGL, TPD52L3, TPK1, TPM2, TPPP2, TPST1, TRA2A, TRAPPC14, TRAPPC2, TRAPPC4, TREH, TRIL, TRIM24, TRIM29, TRIM4, TRIM49, TRIM49C, TRIM49D1, TRIM49D2, TRIM50, TRIM56, TRIM64, TRIM64B, TRIM73, TRIM74, TRIM77, TRIP6, TRMT10B, TRPC6, TRPM3, TRPM6, TRPV5, TRPV6, TRRAP, TSC22D4, TSGA13, TSKU, TSPAN12, TSPAN13, TSPAN33, TSSK4, TTC12, TTC36, TTC39B, TTC5, TTYH3, TUBB2A, TUBB2B, TUBB8, TUSC1, TWIST1, TXLNG, TXNDC5, TYR, TYRP1, TYW1, TYW1B, TZMP1, UBAP1, UBAP2, UBASH3B, UBE2D4, UBE2H, UBE2R2, UBE3C, UBE4A, UBN2, UBTFL1, UCP2, UCP3, UFSP1, UHRF2, ULK1, UMAD1, UNC13B, UNCX, UPK2, UPK3B, UPK3BL1, UPP1, URGCP, URGCP-MRPS24, USP2, USP28, USP35, USP42, UVRAG, VCP, VCX, VCX2, VCX3A, VCX3B, VEGFD, VGF, VIPR2, VKORC1L1, VLDLR, VOPP1, VPS11, VPS13A, VPS37D, VPS41, VPS50, VSIG2, VSTM2A, VSTM5, VWA5A, VWC2, VWDE, WASHC1, WASL, WDR37, WDR86, WDR91, WEE2, WIPF3, WIPI2, WNT11, WNT16, WNT2, WRNIP1, WWC3, XG, XRCC2, XRRA1, YAE1, YAP1, YKT6, YWHAG, YY2, ZAN, ZBED1, ZBED8L, ZBTB16, ZBTB5, ZC3H12C, ZC3HAV1, ZC3HAV1L, ZC3HC1, ZCCHC7, ZCWPW1, ZDHHC21, ZDHHC4, ZFAND2A, ZFAND5, ZFHX2, ZFX, ZKSCAN1, ZKSCAN5, ZMIZ2, ZMYND11, ZNF10, ZNF107, ZNF117, ZNF12, ZNF138, ZNF140, ZNF202, ZNF212, ZNF219, ZNF26, ZNF268, ZNF273, ZNF277, ZNF282, ZNF3, ZNF316, ZNF394, ZNF398, ZNF425, ZNF467, ZNF479, ZNF605, ZNF655, ZNF679, ZNF680, ZNF713, ZNF716, ZNF727, ZNF735, ZNF736, ZNF746, ZNF775, ZNF777, ZNF783, ZNF786, ZNF789, ZNF800, ZNF804B, ZNF84, ZNF853, ZNF862, ZNF891, ZNF92, ZNG1A, ZNHIT1, ZNRF2, ZP3, ZPBP, ZPR1, ZRSR2, ZSCAN21, ZSCAN25, ZW10, ZYX

Column: mmc2.xlsx-Supp_Table_1-Unnamed_48
Caption: Supplementary material Additional tables comprising significant genes from the different analyses
Genes (466): ABLIM3, ACSL6, ADAM19, ADAMTS19, ADAMTS2, ADRA1B, ADRB2, AFAP1L1, AFF4, ANKHD1, ANKHD1-EIF4EBP3, ANXA6, APBB3, ARAP3, ARHGAP26, ARHGEF37, ARL10, ARSI, ATOX1, ATP10B, ATP6V0E1, B4GALT7, BAZ1A, BNIP1, BOD1, BRD8, BRMS1L, BTNL3, BTNL8, BTNL9, C1QTNF2, C5orf15, C5orf24, C5orf46, C5orf47, C5orf52, C5orf58, CAMK2A, CAMLG, CANX, CATSPER3, CBY3, CCDC69, CCNG1, CCNI2, CCNJL, CD14, CD74, CDC23, CDC25C, CDC42SE2, CDHR2, CDKL3, CDX1, CFL2, CHSY3, CLINT1, CLK4, CLTB, CNOT6, CNOT8, COL23A1, CPEB4, CPLX2, CREBRF, CSF1R, CSF2, CSNK1A1, CTNNA1, CXCL14, CXXC5, CYFIP2, CYSTM1, DBN1, DCANP1, DCTN4, DDX41, DDX46, DELE1, DIAPH1, DNAJC18, DND1, DOCK2, DOK3, DPYSL3, DRD1, DUSP1, EAPP, EBF1, ECSCR, EFCAB9, EGR1, EIF4E1B, EIF4EBP3, ERGIC1, ETF1, ETFDH, F12, FABP6, FAF2, FAM114A2, FAM13B, FAM153A, FAM177A1, FAM193B, FAM53C, FAT2, FAXDC2, FBLL1, FBN2, FBXO38, FBXW11, FCHSD1, FGF1, FGF18, FGFR4, FLT4, FNDC9, FNIP1, FNIP2, FOXI1, FSTL4, G3BP1, GABRA1, GABRA6, GABRB2, GABRG2, GABRP, GALNT10, GARIN3, GDF9, GEMIN5, GFPT2, GFRA3, GLRA1, GM2A, GMCL2, GNPDA1, GPR151, GPRIN1, GPX3, GRIA1, GRK6, GRM6, GRPEL2, GRXCR2, HAND1, HARS1, HARS2, HAVCR1, HAVCR2, HBEGF, HDAC3, HIGD2A, HINT1, HK3, HMGXB3, HMHB1, HMMR, HNRNPA0, HNRNPAB, HNRNPH1, HRH2, HSPA4, HSPA9, HTR4, IGIP, IK, IL12B, IL13, IL17B, IL3, IL4, IL5, IL9, INSM2, INSYN2B, IRF1, IRGM, ISOC1, ITK, JADE2, JAKMIP2, KCNIP1, KCNMB1, KCTD16, KDM3B, KIAA1191, KIF20A, KIF3A, KIF4B, KLHL3, LARP1, LARS1, LCP2, LEAP2, LECT2, LMAN2, LRRTM2, LSM11, LTC4S, LYRM7, MACROH2A1, MAML1, MAPK9, MAT2B, MATR3, MBIP, MED7, MEIKIN, MFAP3, MGAT1, MGAT4B, MINAR2, MRNIP, MRPL22, MSX2, MXD3, MYOT, MYOZ3, MZB1, N4BP3, NDFIP1, NDST1, NDUFA2, NEURL1B, NEUROG1, NFKBIA, NHP2, NIPAL4, NKX2-1, NKX2-5, NKX2-8, NME5, NMUR2, NOP16, NPM1, NR3C1, NRG2, NSD1, NSG2, NUDCD2, OR2V1, OR2V2, OR2Y1, OR4F16, OR4F29, P4HA2, PAIP2, PANK3, PAX9, PCBD2, PCDH1, PCDH12, PCDHA1, PCDHA10, PCDHA11, PCDHA12, PCDHA13, PCDHA2, PCDHA3, PCDHA4, PCDHA5, PCDHA6, PCDHA7, PCDHA8, PCDHA9, PCDHAC1, PCDHAC2, PCDHB1, PCDHB10, PCDHB11, PCDHB12, PCDHB13, PCDHB14, PCDHB15, PCDHB16, PCDHB2, PCDHB3, PCDHB4, PCDHB5, PCDHB6, PCDHB7, PCDHB8, PCDHB9, PCDHGA1, PCDHGA10, PCDHGA11, PCDHGA12, PCDHGA2, PCDHGA3, PCDHGA4, PCDHGA5, PCDHGA6, PCDHGA7, PCDHGA8, PCDHGA9, PCDHGB1, PCDHGB2, PCDHGB3, PCDHGB4, PCDHGB5, PCDHGB6, PCDHGB7, PCDHGC3, PCDHGC4, PCDHGC5, PCYOX1L, PDE6A, PDGFRB, PDLIM4, PDLIM7, PFDN1, PFN3, PHYKPL, PITX1, PKD2L2, PLAC8L1, POU4F3, PPARGC1B, PPID, PPP1R2B, PPP2CA, PPP2R2B, PPP2R3C, PRELID1, PRELID2, PROB1, PROP1, PRORP, PRR7, PSD2, PSMA6, PTTG1, PURA, PWWP2A, RAB24, RACK1, RAD50, RALGAPA1, RANBP17, RAPGEF2, RAPGEF6, RARS1, RASGEF1C, RBM22, RBM27, REEP2, RELL2, RGS14, RMND5B, RNF130, RNF14, RNF145, RNF44, RPL26L1, RPS14, RUFY1, SAP30L, SAR1B, SCGB3A1, SCGB3A2, SEC24A, SFXN1, SGCD, SH3PXD2B, SH3RF2, SH3TC2, SHROOM1, SIL1, SIMC1, SKP1, SLC22A4, SLC22A5, SLC23A1, SLC25A2, SLC25A21, SLC25A48, SLC26A2, SLC27A6, SLC34A1, SLC35A4, SLC36A1, SLC36A2, SLC36A3, SLC4A9, SLC6A7, SLIT3, SLU7, SMAD5, SMIM23, SMIM3, SNCB, SNX6, SOWAHA, SOX30, SPARC, SPATA24, SPDL1, SPINK1, SPINK13, SPINK14, SPINK5, SPINK6, SPINK7, SPINK9, SPMIP2, SPOCK1, SPRY4, SPTSSA, SQSTM1, SRA1, SRP54, STC2, STING1, STK10, STK32A, SYNPO, TAF7, TBC1D9B, TCERG1, TCF7, TCOF1, TENM2, TGFBI, THG1L, THOC3, TIFAB, TIGD6, TIMD4, TLX3, TMCO6, TMED9, TNIP1, TRIM41, TRIM52, TRIM7, TRPC7, TSPAN17, TTC1, TXNDC15, UBE2B, UBE2D2, UBLCP1, UBTD2, UIMC1, UNC5A, UQCRQ, VDAC1, WDR55, WNT8A, WWC1, XTBD1, YIPF5, ZBED8, ZCCHC10, ZFP2, ZFP62, ZMAT2, ZNF300, ZNF346, ZNF354A, ZNF354B, ZNF354C, ZNF454, ZNF879

Column: mmc2.xlsx-Supp_Table_1-Unnamed_49
Caption: Supplementary material Additional tables comprising significant genes from the different analyses
Genes (638): AAMP, ABCA12, ABCB10, ABCB6, ABRAXAS2, ACADSB, ACAT2, ACBD3, ACKR3, ACSL3, ACTA1, ACTN2, ADAM12, ADAM8, ADGRA1, ADSS2, AFDN, AGAP1, AGFG1, AGPAT4, AGT, AGXT, AHCTF1, AIDA, AKAP12, AKT3, ALPG, ALPI, ALPP, ANGEL2, ANKMY1, ANKZF1, ANO7, AP1S3, AQP12A, AQP12B, ARF1, ARHGEF10, ARID1B, ARID4B, ARL4C, ARMC9, ARMS2, ARPC2, ARV1, ASB1, ASB18, ASIC4, ATE1, ATF3, ATG16L1, ATG4B, ATG9A, ATIC, B3GALNT2, B3GNT7, BATF3, BCCIP, BCS1L, BECN2, BNIP3, BOK, BPNT1, BROX, BTBD16, BUB3, C10orf120, C10orf143, C10orf88, C10orf90, C1orf115, C1orf198, C1orf35, C2orf72, C6orf118, CAB39, CALY, CAPN10, CAPN2, CAPN8, CAPN9, CATIP, CATSPERE, CCDC170, CCDC185, CCL20, CCR6, CCSAP, CDC42BPA, CDK5R2, CDKN2A, CDKN2B, CENPF, CEP170, CEP43, CFAP46, CFAP65, CHML, CHPF, CHRM3, CHRND, CHRNG, CHST15, CLDN20, CLN8, CLRN3, CNIH3, CNIH4, CNKSR3, CNOT9, CNPPD1, CNST, COA6, COG2, COL4A3, COL4A4, COL6A3, COPS7B, COPS8, COPS9, COQ8A, COX20, CPXM2, CRYBA2, CTBP2, CTDSP1, CUL3, CUZD1, CXCR1, CXCR2, CYP27A1, CYP2E1, D2HGDH, DAW1, DCPH1, DEGS1, DES, DESI2, DGKD, DHX32, DIS3L2, DISC1, DISP1, DLGAP2, DMBT1, DMRTA1, DNAH14, DNAJB2, DNER, DNPEP, DOCK1, DOCK10, DPYSL4, DRC11, DRC8, DTL, DTYMK, DUSP10, DUSP28, DUX4, DYNLT1, EBF3, ECEL1, ECHS1, EDARADD, EDRF1, EEF1AKMT2, EFHD1, EGLN1, EIF4E2, ENAH, EPHA4, EPHX1, EPRS1, ERFE, ERICH1, ERO1B, ESPNL, ESR1, ESRRG, EXO1, EXOC8, EZR, FAM124B, FAM177B, FAM24A, FAM24B, FAM53B, FAM89A, FANK1, FARP2, FARSB, FBXO25, FBXO28, FBXO36, FBXO5, FEV, FGFR2, FH, FLVCR1, FMN2, FN1, FNDC1, FOXI2, FRG2B, FSAF1, FUOM, GAL3ST2, GALNT2, GARIN4, GBX2, GCSAML, GGPS1, GIGYF2, GINM1, GJC2, GLB1L, GLRX3, GMPPA, GNG4, GNPAT, GPATCH2, GPBAR1, GPC1, GPR137B, GPR26, GPR31, GPR35, GPR55, GREM2, GTF2H5, GUK1, H2AC25, H2BC26, H3-3A, H3-4, HDAC4, HDLBP, HEATR1, HES6, HHAT, HHIPL2, HJURP, HLX, HMX2, HMX3, HNRNPU, HTR2B, HTRA1, IARS2, IBA57, IFT54, IGF2R, IGFBP2, IGFBP5, IHH, IKZF5, ILKAP, ING5, INHA, INPP5A, INPP5D, INSYN2A, INTS7, IPCEF1, IRF2BP2, IRS1, ITM2C, ITPKB, IYD, JAKMIP3, JMJD4, KATNA1, KCNE4, KCNH1, KCNJ13, KCNK1, KCNK2, KCTD3, KIF1A, KIF26B, KLHL30, KMO, KNDC1, LATS1, LBR, LEFTY1, LEFTY2, LGALS8, LHPP, LIN9, LPA, LPGAT1, LRP11, LRRC27, LRRFIP1, LYPD8, LYPLAL1, LYST, MAB21L4, MAP10, MAP1LC3C, MAP3K21, MAP3K4, MARK1, MAS1, MFF, MGMT, MIA3, MIXL1, MKI67, MLPH, MMP21, MOGAT1, MPC1, MREG, MROH2A, MRPL18, MRPL44, MRPL55, MT1HL1, MTERF4, MTG1, MTHFD1L, MTR, MTRF1L, MYCT1, NDUFA10, NEK2, NENF, NEU2, NEU4, NGEF, NHEJ1, NID1, NKX1-2, NKX6-2, NLRP3, NMUR1, NOX3, NPPC, NPS, NRXN3, NSL1, NSMCE4A, NTPCR, NUCLEOLIN, NUP133, NUP43, NVL, NYAP2, OAT, OBSCN, OBSL1, OPN3, OPRM1, OR11L1, OR13G1, OR14A16, OR14C36, OR14I1, OR1C1, OR2AK2, OR2B11, OR2C3, OR2G2, OR2G3, OR2G6, OR2L13, OR2L2, OR2L3, OR2L5, OR2L8, OR2M2, OR2M3, OR2M4, OR2M5, OR2M7, OR2T1, OR2T10, OR2T11, OR2T12, OR2T2, OR2T27, OR2T29, OR2T3, OR2T33, OR2T34, OR2T35, OR2T4, OR2T5, OR2T6, OR2T8, OR2W3, OR4F21, OR6B2, OR6B3, OR6F1, OTOS, PACC1, PACRG, PAOX, PARP1, PASK, PAX3, PCMT1, PCNX2, PDCD1, PDE10A, PDE6D, PECR, PER2, PGBD2, PGBD5, PID1, PLCD4, PLD5, PLEKHA1, PLEKHG1, PLG, PNKD, PNLDC1, PPIL4, PPP1R14C, PPP1R7, PPP2R2D, PPP2R5A, PRAP1, PRKAG3, PRKN, PRLH, PROX1, PRR18, PRSS38, PRSS56, PSEN2, PSMD1, PSTK, PTMA, PTPN14, PTPRE, PTPRN, PWWP2B, PYCR2, QKI, RAB17, RAB3GAP2, RAB4A, RAET1E, RAET1G, RAET1L, RAMP1, RBM34, RBM44, RCOR3, RD3, RESP18, RETREG2, RGS17, RGS7, RHBDD1, RHOU, RMND1, RNASET2, RNF187, RNF25, RNPEPL1, ROBO2, RPL37A, RPS6KA2, RPS6KC1, RRP15, RSPH3, RTP5, RUFY4, RYR2, SAG, SCAF8, SCART1, SCCPDH, SCG2, SCLY, SDCCAG8, SDE2, SERAC1, SERPINE2, SFT2D1, SGPP2, SH3BP4, SH3BP5L, SIPA1L2, SLC11A1, SLC16A14, SLC19A3, SLC22A1, SLC22A2, SLC22A3, SLC23A3, SLC30A1, SLC30A10, SLC35F3, SLC4A3, SLITRK2, SMARCAL1, SMYD2, SMYD3, SNAP47, SNED1, SNORC, SNX9, SOD2, SP100, SP110, SP140, SP140L, SPATA17, SPATA3, SPATA45, SPEG, SPHKAP, SPMIP3, SPP2, SPRN, SPRTN, SRP9, STK11IP, STK16, STK25, STK32C, STK36, STUM, SUMO4, SUSD4, SYCE1, SYNE1, SYNJ2, SYTL3, TAB2, TACC2, TAF1A, TAF5L, TAGAP, TARBP1, TATDN3, TBCE, TBXT, TCERG1L, TCP1, TDRP, TEX36, TEX44, TFB1M, TFB2M, TGFB2, THAP4, TIAM2, TIGD1, TLR5, TM4SF20, TMBIM1, TMEM169, TMEM181, TMEM198, TMEM242, TMEM63A, TNP1, TNS1, TOMM20, TP53BP2, TRAF5, TRIM11, TRIM17, TRIM58, TRIM67, TRIP12, TRPM8, TSNAX, TTC13, TTLL2, TTLL4, TUBA4A, TUBA4B, TUBGCP2, TULP4, TWIST2, UBE2F, UGT1A1, UGT1A10, UGT1A3, UGT1A4, UGT1A5, UGT1A6, UGT1A7, UGT1A8, UGT1A9, ULBP1, ULBP2, ULBP3, UNC93A, URB2, UROS, USH2A, USP37, USP40, UTF1, VASH2, VENTX, VIL1, VIP, VN1R5, WDFY1, WDR11, WDR26, WDR64, WNT10A, WNT3A, WNT6, WNT9A, WTAP, XRCC5, ZBTB18, ZBTB2, ZC3H12D, ZDHHC14, ZFAND2B, ZNF124, ZNF142, ZNF496, ZNF511, ZNF596, ZNF669, ZNF670, ZNF672, ZNF678, ZNF692, ZNF695, ZP4, ZRANB1
